Paper: PMC10791888 (part 4 of 4)
Gene lists read by software from the paper's tables and supplementary files (Rummagene). Names were converted to human gene symbols, whatever the organism studied; row order is not kept.

Column: Table1.XLSX-Table_S3-Unnamed_142
Genes (23): HACD2, HDAC6, HTT, MCRS1, MDFIC, MRPL15, MYH3, NAA30, NOTCH2, NSD2, PARP12, PLD1, PPP2CB, PSMD11, RAB9A, RBFOX3, RPL36, RPL37A, TFB2M, TNFRSF1A, VAT1, VMA12, ZNHIT6

Column: Table1.XLSX-Table_S3-Unnamed_143
Genes (22): HARS1, HEXIM1, IARS1, MDC1, ME1, MRPS12, MYO10, NAA35, NAF1, NSD2, NSD3, PARP16, POLE3, PRAG1, PSMD14, RAP1A, RBM22, RPLP1, RPS4Y1, THUMPD1, TNIP1, VPS18

Column: Table1.XLSX-Table_S3-Unnamed_144
Genes (23): HARS2, HINT1, IDUA, MED12, MED17, MRPS18B, MYO15A, NARS1, NCBP1, NSMCE3, NUBP2, PDCD4, PPFIA1, PSMD11, PSMD2, RAP2A, RMC1, RPS15, RSRC1, TIGAR, TNRC6A, TNS1, VPS51

Column: Table1.XLSX-Table_S3-Unnamed_145
Genes (23): HCCS, HIRA, IGHMBP2, MEPCE, METTL15, MSH3, MYRF, NAXD, NCLN, NUP205, OBSL1, PDCD5, PRPF38B, PSME3, PTBP2, RNF121, RPL37A, RPS19, S100A10, TMSB4X, TNRC6B, TPBG, VTA1

Column: Table1.XLSX-Table_S3-Unnamed_146
Genes (22): HDAC7, HMGA1, IL6ST, METTL3, MIF, MSI2, NCBP1, NDUFAF1, OCRL, PACSIN3, PDK3, PTBP2, PTPRA, PTPRM, RPL13, RPLP1, RPUSD3, SCP2, TNFRSF1A, TOLLIP, TPM1, XPO7

Column: Table1.XLSX-Table_S3-Unnamed_147
Genes (23): HEXIM1, HSBP1, ILKAP, MFSD8, MOSPD1, MTERF4, NDFIP2, NDUFAF1, NDUFV1, PACSIN3, PARS2, PGK2, PTCD1, PUM2, RAB1B, RPL17, RPS15, RRP15, SCYL2, TNIP1, TPP1, TSPAN4, YBX1

Column: Table1.XLSX-Table_S3-Unnamed_148
Genes (22): HINT1, HSPA8, INTS12, MGST3, MPV17L2, MTFMT, NDUFAF2, NEDD8, NFIA, PBRM1, PCYOX1, PGM3, RAB35, RABEP2, RASA1, RPS19, SARS1, SEC23A, TNRC6A, TRIM3, TUBA4A, YIF1A

Column: Table1.XLSX-Table_S3-Unnamed_149
Genes (23): HSD17B8, HSPB1, INTS2, MINPP1, MRPL13, MTPN, NDUFB6, NFU1, NMD3, PDCD5, PDHX, PIGK, RABEP1, RABIF, RBFOX3, RPL35A, RUFY1, SDHB, SEC24D, TNRC6B, TRIR, TUBB4B, YIPF5

Column: Table1.XLSX-Table_S3-Unnamed_150
Genes (22): HSPA8, HSPBP1, INTS3, MKRN1, MRPL43, MVK, NEFH, NIP7, NME1, PDK3, PFN1, PIK3C3, RASA1, RBM22, RPL36, SEC23A, SEC24A, SEPTIN8, TPP1, TSEN2, TWF2, YKT6

Column: Table1.XLSX-Table_S3-Unnamed_151
Genes (22): HSPB1, IARS1, ISCA1, MLYCD, MRPS10, NAGA, NLE1, NOA1, PFKM, PIK3C3, PKN1, REEP3, RHOC, RMI2, RPS4Y1, SEC24A, SERINC3, SERPINB12, TRIR, UBA1, UGDH, YWHAZ

Column: Table1.XLSX-Table_S3-Unnamed_152
Genes (21): IARS1, ICE1, ISG20L2, MOSPD1, MRPS5, NARS1, NME1, NPLOC4, PGAM1, PITPNB, PLD1, RERE, RHOD, RNPC3, RSRC1, SEC24D, SLC15A4, SLC25A44, TSEN2, UBR2, VAMP2

Column: Table1.XLSX-Table_S3-Unnamed_153
Genes (22): ICE1, IDUA, ITPRIP, MPV17L2, MRTFA, NCBP1, NPLOC4, NR1H2, NSD2, PGRMC1, PKN1, PMM2, RHOA, RMI2, RPA2, RTRAF, SERPINB12, SLC2A3, SLC39A14, UBXN8, UGDH, VAV2

Column: Table1.XLSX-Table_S3-Unnamed_154
Genes (21): IFNGR1, IVD, MRPL11, MSI2, NCK1, NR1H2, NR2C2, NUP205, PHF23, PLD1, PNPO, RING1, RPA2, RPL13, SAMD4B, SLC15A4, SLC5A6, SLU7, UFD1, UPP1, VPS18

Column: Table1.XLSX-Table_S3-Unnamed_155
Genes (19): IGFBP4, ILKAP, KARS1, MRPL13, MTCH1, NEDD8, NSD3, OFD1, PHF8, POGLUT1, POLA1, RIOX2, RPL17, SARS1, SLC16A2, SLC7A7, SNX1, UPP1, VTA1

Column: Table1.XLSX-Table_S3-Unnamed_156
Genes (22): IGHMBP2, ING1, KDM5A, MRPL14, MTERF4, NELFA, NUDT1, OBSL1, OGFR, PIGK, PPFIBP2, PPP2CB, RNF5, RPL35A, RTN3, SBDS, SLC25A20, SMPDL3B, SOD1, USP14, WDR4, YWHAZ

Column: Table1.XLSX-Table_S3-Unnamed_157
Genes (22): ILKAP, INTS1, KHSRP, MRPL15, MTMR3, NFIA, NUP42, OFD1, OSBP, PIGT, PPP2CB, PPP2R5E, RPL36, RPS10, RTTN, SCAF8, SLC25A6, SORT1, SRBD1, USP24, XPNPEP1, ZYX

Column: Table1.XLSX-Table_S3-Unnamed_158
Genes (20): INTS12, ITIH1, KLF13, MRPL43, MYDGF, NFKBIB, NUP50, OSBP, PACSIN3, PKN1, PPP5C, RPS4Y1, RRP7A, S100A10, SERBP1, SLC2A3, SPAST, SRP68, USP34, YARS1

Column: Table1.XLSX-Table_S3-Unnamed_159
Genes (20): INTS3, ITPRIP, KMT2D, MRPL46, NAF1, NMD3, NUP58, OTUB1, PFKM, PLPP6, PPT1, RPUSD3, RTTN, SBDS, SERPINB12, SLC38A7, SPG7, SRP9, USP47, YBX1

Column: Table1.XLSX-Table_S3-Unnamed_160
Genes (18): ISG20L2, JADE1, KMT5B, MRPS6, NARS1, NMI, OPLAH, PAK4, PHF23, PNPO, PRAG1, RSRC1, SCAF8, SH3BP4, SLC5A6, SPTA1, STARD7, YTHDF1

Column: Table1.XLSX-Table_S3-Unnamed_161
Genes (20): ITIH1, JMJD6, L3MBTL3, MRTFA, NCBP1, NOTCH2, OTUB1, PEX10, PHF8, POGLUT1, PRDX4, RTRAF, SCP2, SEC24D, SLC38A9, SNX1, STAM2, STK3, VPS18, YWHAZ

Column: Table1.XLSX-Table_S3-Unnamed_162
Genes (20): ITPRIP, KARS1, LARS1, MTFMT, NEDD8, NPC2, P2RX4, PHF23, PIP4K2A, POLE3, PRKAR1B, PSAP, SAMD4B, SCYL2, SH3BP4, SLC9A1, SNX14, TARS1, TBC1D10B, VPS51

Column: Table1.XLSX-Table_S3-Unnamed_163
Genes (20): KARS1, KDM5A, LIMD1, MYH3, NFIA, NPLOC4, PBX1, PHF8, PIP4K2C, POR, PSAP, PSEN1, SBDS, SEC24D, SH3GLB1, SLIRP, SORT1, TCAF1, TGFB2, VTA1

Column: Table1.XLSX-Table_S3-Unnamed_164
Genes (20): KDM2A, KHSRP, LMCD1, MYRF, NFKBIB, NR2C2, PHF8, PIK3C3, PKN1, PPEF1, PSEN1, PTBP2, SCAF8, SEMA4B, SIRT2, SLU7, SPAST, TECPR2, TIGAR, WDR4

Column: Table1.XLSX-Table_S3-Unnamed_165
Genes (20): KHSRP, KLHDC10, LMF2, NAA15, NFU1, NSD2, PIK3C3, PIP4K2C, PLD2, PPP1R14B, PSMB3, PTMA, SEPTIN8, SIN3B, SKP1, SNX1, SRP68, TGFB2, TNFRSF1A, XPNPEP1

Column: Table1.XLSX-Table_S3-Unnamed_166
Genes (20): KIF22, KLHL22, LOXL2, NAA30, NFXL1, NSD3, PIR, PLD1, POLDIP2, PPP1R8, PSMD7, PTPN1, SH3BP4, SLAIN2, SLC25A1, SPTLC2, SRP9, TIMM22, TNIP1, YBX1

Column: Table1.XLSX-Table_S3-Unnamed_167
Genes (19): KLF13, KMT5B, LPAR1, NAA35, NIT2, NUP50, PLD1, POLE3, PPP2CB, PSMF1, PTPRS, SHANK2, SLC11A2, SLC7A7, SRSF8, STAM2, TMED3, TNRC6B, YTHDF1

Column: Table1.XLSX-Table_S3-Unnamed_168
Genes (19): KLHDC10, LAMTOR5, LRP4, NAXD, NMD3, NUP58, PLPP6, PPFIA1, PRAG1, PSPH, RAB23, SHKBP1, SLC25A36, SLC9A1, STAM2, STBD1, TMEM201, TSEN54, YWHAZ

Column: Table1.XLSX-Table_S3-Unnamed_169
Genes (19): KLHL22, LARS1, LYN, NDFIP2, NOL8, OAS3, PNPO, PPP2CB, PRDX5, PRNP, PTBP2, RAB35, SIN3B, SLC9A1, SLCO3A1, STUB1, SYNRG, TNFRSF1A, TYSND1

Column: Table1.XLSX-Table_S3-Unnamed_170
Genes (19): KLK11, LGR4, MAGOH, NENF, NOTCH2, OPLAH, POLE3, PRAG1, PREP, PRPF38B, PTPMT1, RAP1A, SIPA1L1, SLIRP, SLU7, SUGP1, TGFB2, TRAPPC9, UGDH

Column: Table1.XLSX-Table_S3-Unnamed_171
Genes (19): KPNA6, LNPEP, MAN1A2, NLE1, NR2C2, OSBP, POLR2G, PSMA7, PSMC3, PTPN1, PTPRA, RAP2A, SLC35F6, SLU7, SMARCC1, TENT4B, TIMM13, TSPAN14, WDR55

Column: Table1.XLSX-Table_S3-Unnamed_172
Genes (18): KRTCAP2, LOXL2, MAN1B1, NME1, NSD2, OSBPL9, POLR3A, PSMD11, PTPRS, PUM2, RCOR1, SLC9A1, SMARCD1, SMPD4, TFB2M, TIMM17A, TWF2, WDR75

Column: Table1.XLSX-Table_S3-Unnamed_173
Genes (19): LAMP2, LRP4, MAPK1, NOA1, NSMCE3, OTUB1, POM121C, PSMD14, PTBP2, RAB23, RAB35, REEP3, SLC9A7, SMC5, SNX11, TIGAR, TIMM9, UFD1, XPNPEP1

Column: Table1.XLSX-Table_S3-Unnamed_174
Genes (19): LAMTOR5, LRRC8D, MARS1, NR1H2, NUP205, PARP16, PRNP, PSMD2, PTPRM, RAB6A, RABEP1, RFT1, SLIRP, SOD1, SP100, TMCC1, TMEM259, VAT1, YARS1

Column: Table1.XLSX-Table_S3-Unnamed_175
Genes (19): LARS1, LRSAM1, MARS2, NSD3, NUP50, PBRM1, PRPF38A, PSME3, RAB1B, RAD23A, RASA1, RING1, SLU7, SOD2, SPTA1, TMEM201, TNIP1, VPS39, YBX1

Column: Table1.XLSX-Table_S3-Unnamed_176
Genes (19): LIMD1, MAP4K4, MCRS1, NUDT1, OSBP, PDCD4, PRPF38B, PTBP2, RABEP2, RAP1A, REEP3, RIOX2, SMARCD1, SP100, SPTBN2, TNFRSF1A, TNRC6B, VPS51, ZDHHC20

Column: Table1.XLSX-Table_S3-Unnamed_177
Genes (18): LIPA, MARCHF5, MDC1, NUP42, OSBPL9, PDK3, PSMA3, PTPRM, RABIF, RAP2A, RERE, RLF, SMC5, SPTA1, SRP19, TOLLIP, TP53RK, XPO7

Column: Table1.XLSX-Table_S3-Unnamed_178
Genes (18): LOXL2, MARS1, MED17, NUP58, OTUB1, PFN1, PSMD8, QPCTL, RARS2, RASA1, RHOA, RMI2, SOD1, SPTLC2, SS18, TOM1, TRUB1, YBX1

Column: Table1.XLSX-Table_S3-Unnamed_179
Genes (18): LPCAT4, MAST1, MEPCE, OBSL1, P2RX4, PGK2, PSME1, RAB1B, RASAL2, RHOC, RING1, RPS15, SOD2, SRSF8, SUDS3, TRIM5, TUT7, YWHAZ

Column: Table1.XLSX-Table_S3-Unnamed_180
Genes (17): MAN1B1, MCCC2, METTL15, OPLAH, PARS2, PGM3, PTCD1, RASA1, RCOR1, RHOD, RIOX2, RPS19, SORT1, STUB1, SURF1, TWF2, TYMP

Column: Table1.XLSX-Table_S3-Unnamed_181
Genes (17): MAOA, MDFIC, METTL3, OTUB2, PBX1, PKN1, PUM2, RASAL2, RFFL, RMI2, RNF5, RRM2, SP100, SUGP1, SYNJ2, TYSND1, UBA1

Column: Table1.XLSX-Table_S3-Unnamed_182
Genes (16): MAP2K1, MED12, MFSD8, PAK4, PDHX, PLD1, QARS1, RING1, RNF121, RO60, RSBN1, SPAST, TACC2, TAX1BP1, UBE2V1, UFD1

Column: Table1.XLSX-Table_S3-Unnamed_183
Genes (17): MAPK3, MEPCE, MGST1, PBX1, PDK3, PMM2, RARS1, RIOX2, RPA2, RPL13, RPS10, RUFY1, SPG7, TAF10, TDP2, UBR2, UFM1

Column: Table1.XLSX-Table_S3-Unnamed_184
Genes (16): MAPRE3, MGST3, MIB1, PEX10, PFKM, PNPO, RASA1, RLF, RPL17, RRP7A, SCAF8, SPTA1, TDRKH, TECR, UBXN8, VAT1

Column: Table1.XLSX-Table_S3-Unnamed_185
Genes (16): MARCHF5, MIDEAS, MINPP1, PGAM1, PHF23, POGK, RAVER2, RNF115, RPL23, RTTN, SCO1, SSH3, TENT4B, TFB2M, UFD1, VIL1

Column: Table1.XLSX-Table_S3-Unnamed_186
Genes (17): MARS1, MIF, MKRN1, PGRMC1, PHF8, POLA1, RBM6, RNF214, RPL35A, RTN3, SCAF8, SEC24A, STAM2, TFB2M, THOC2, UNG, WDR11

Column: Table1.XLSX-Table_S3-Unnamed_187
Genes (17): MAST1, MKRN1, MLYCD, PHF8, PIK3C3, POLR3A, RERE, RPL36, RPL37A, RTTN, SEC23A, SEC24D, STUB1, TGFB2, TIGAR, UPP1, XPO7

Column: Table1.XLSX-Table_S3-Unnamed_188
Genes (17): MDC1, MOB2, MOSPD1, PIGK, PIR, POLR3B, RHOA, RPLP1, RPS4Y1, S100A10, SEC24D, SETX, SYNGR2, THOP1, TIMM29, USP14, YBX1

Column: Table1.XLSX-Table_S3-Unnamed_189
Genes (17): MDFIC, MOSPD1, MPV17L2, PIGT, PLD1, PPP5C, RIDA, RPS15, RPUSD3, SBDS, SERBP1, SIN3B, TAPBPL, TIGAR, TIMMDC1, UTP3, YIF1A

Column: Table1.XLSX-Table_S3-Unnamed_190
Genes (17): MECP2, MPV17L2, MRPL11, PIP4K2A, PLPP6, PPT1, RING1, RPS19, RSRC1, SCAF8, SH3BP4, SLC25A6, TENT4B, TLCD1, TNFRSF1A, VIRMA, YKT6

Column: Table1.XLSX-Table_S3-Unnamed_191
Genes (16): MED12, MRPL13, PIP4K2C, PNPO, PRNP, RIOX2, RPUSD3, RTRAF, SCP2, SH3GLB1, SLC35F6, TFB2M, TMEM126A, TNIP1, VMP1, YWHAZ

Column: Table1.XLSX-Table_S3-Unnamed_192
Genes (17): MEPCE, MRPL14, MRPL43, PKN1, POLE3, PRPF38A, RNF25, SAMD4B, SCO1, SCYL2, SIRT2, SLIRP, TGFB2, TP53RK, VMA12, VPS39, ZDHHC20

Column: Table1.XLSX-Table_S3-Unnamed_193
Genes (17): METAP2, MRPL15, MRPS10, PLD2, POLR2G, PSAP, RO60, SBDS, SEC23A, SEC24A, SKP1, SMC5, TIGAR, TMSB4X, TRAPPC9, VPS51, ZW10

Column: Table1.XLSX-Table_S3-Unnamed_194
Genes (16): METTL2A, MRPL43, MRPS26, PLPP6, POLR3A, PSEN1, RP9, SCYL2, SEC24D, SERINC3, SLAIN2, SNX14, TIMM22, TNFRSF1A, TRUB1, XPNPEP1

Column: Table1.XLSX-Table_S3-Unnamed_195
Genes (15): METTL3, MRPL46, MRPS5, PNPO, POM121C, PSMA3, RPL32, SEMA4B, SERPINB12, SLC11A2, SORT1, TLCD1, TNIP1, TUT7, YBX1

Column: Table1.XLSX-Table_S3-Unnamed_196
Genes (16): MGRN1, MRPS6, MRTFA, POGLUT1, PPEF1, PSMB3, RPS10, SEPTIN8, SERPINB9, SIN3B, SLC25A36, SPAST, TMED3, TNS1, TYMP, YWHAZ

Column: Table1.XLSX-Table_S3-Unnamed_197
Genes (16): MINPP1, MRTFA, MSI2, POLDIP2, PPM1H, PSMC3, RPS4Y1, SERBP1, SETX, SLC25A1, SLC9A1, SPP1, TNFRSF1A, TOMM34, UBE2V1, ZFC3H1

Column: Table1.XLSX-Table_S3-Unnamed_198
Genes (16): MKLN1, MSL1, MTFMT, POLE3, PPP2R5E, PSMD7, RPUSD3, SH3BP4, SIN3B, SLC7A7, SLU7, STAM2, TNIP1, TOR1B, UBR2, ZNHIT6

Column: Table1.XLSX-Table_S3-Unnamed_199
Genes (15): MMAB, MTCH1, MTPN, POLR3A, PRKAR1B, PSME1, RPUSD4, SHANK2, SLC16A2, SLC9A1, SMARCC1, STK3, TNS1, TP53BP2, UBXN8

Column: Table1.XLSX-Table_S3-Unnamed_200
Genes (15): MOSPD1, MTERF4, MYH3, POR, PRPF38A, PSME2, RRP7A, SHKBP1, SLC25A44, SLCO3A1, SMPD4, TGFB2, TPM1, TRAPPC9, UHRF2

Column: Table1.XLSX-Table_S3-Unnamed_201
Genes (15): MPV17L2, MTMR3, MYRF, PPP1R8, PRPF38B, PSMF1, RTRAF, SIN3B, SLC5A6, SNX1, SOD1, TGFBR1, TRIP10, TSPAN4, UNG

Column: Table1.XLSX-Table_S3-Unnamed_202
Genes (15): MRM3, MTPN, NAA15, PRDX5, PSMD8, PTBP2, SAP130, SIPA1L1, SLC7A7, SNX11, SPG7, TIGAR, TUBA4A, TWF2, UPP1

Column: Table1.XLSX-Table_S3-Unnamed_203
Genes (14): MRPL13, MYDGF, NAA30, PRNP, PTCD1, PTMA, SLC35F6, SMAD5, SP100, SPTA1, TIMM13, TUBB4B, TYMP, UTP3

Column: Table1.XLSX-Table_S3-Unnamed_204
Genes (15): MRPL15, MYH3, NAA35, PRPF38A, PTPMT1, QARS1, SCAF8, SLC9A1, SMPDL3B, SPTA1, SPTLC2, TIMM17A, TWF2, UBR2, VEZF1

Column: Table1.XLSX-Table_S3-Unnamed_205
Genes (15): MRPS12, NAA30, NAE1, PSMA3, PTPRA, RAB23, SEC11A, SLC9A7, SPP1, SPTBN2, SSH3, TIMM9, UBR2, UTP3, WIZ

Column: Table1.XLSX-Table_S3-Unnamed_206
Genes (15): MRPS18B, NAA35, NARS1, PSMA7, PUM2, RAD23A, SERBP1, SLIRP, SRBD1, SRP19, STAM2, TLCD1, URI1, VAV2, ZEB1

Column: Table1.XLSX-Table_S3-Unnamed_207
Genes (15): MSH3, NAE1, NAXD, PSMC3, QPCTL, RARS1, SIRT2, SLU7, SRP9, SS18, STUB1, TMCC1, USP47, VMP1, ZFC3H1

Column: Table1.XLSX-Table_S3-Unnamed_208
Genes (15): MSI2, NAF1, NCBP1, PSMD11, RABGGTB, RARS2, SLC11A2, SMARCD1, STAM2, STAU1, SUMF2, TNFRSF1A, VAMP2, VPS39, ZMYM4

Column: Table1.XLSX-Table_S3-Unnamed_209
Genes (15): MSL1, NARS1, NDFIP2, PSMD14, RAP2B, RBFOX3, SLC2A13, SMC5, STARD7, SUDS3, TECR, TNIP1, VAV2, VPS51, ZNF217

Column: Table1.XLSX-Table_S3-Unnamed_210
Genes (15): MTERF4, NCBP1, NEDD8, PSMD2, RASA1, RCOR1, SLC44A1, SNX1, STK3, SURF1, TGFB2, TPBG, VPS18, WDR5, ZNHIT6

Column: Table1.XLSX-Table_S3-Unnamed_211
Genes (14): MTFMT, NEDD8, NENF, PSME1, RASAL2, RING1, SLC9A1, SOD1, SUMF2, SYNJ2, THOP1, TRIP10, VPS51, WIPF2

Column: Table1.XLSX-Table_S3-Unnamed_212
Genes (14): MTPN, NFIA, NLE1, PSME2, RAVER2, RIOX2, SLU7, SOD2, TACC2, TEX2, TIGAR, TSKU, VTA1, ZMYM4

Column: Table1.XLSX-Table_S3-Unnamed_213
Genes (14): MUC13, NFKBIB, NMD3, PSME3, RBM6, RLF, SMARCC1, SORT1, TAF10, TGFB2, TMEM259, TSPAN4, YKT6, ZNHIT6

Column: Table1.XLSX-Table_S3-Unnamed_214
Genes (13): MVK, NFU1, NME1, PTBP2, RERE, RMI2, SMG8, SP100, TDRKH, TGFBR1, TNFRSF1A, TTC17, YTHDF1

Column: Table1.XLSX-Table_S3-Unnamed_215
Genes (13): NAA10, NFXL1, NOA1, PTCD1, RHOA, RNPC3, SMPD4, SPAST, TFB2M, TIGAR, TNIP1, TUBG1, ZMYND11

Column: Table1.XLSX-Table_S3-Unnamed_216
Genes (12): NAE1, NIT2, NPLOC4, QARS1, RIDA, RO60, SMPDL3B, SPG7, THOC2, TIMM17A, TNS2, TWF2

Column: Table1.XLSX-Table_S3-Unnamed_217
Genes (12): NAGA, NLE1, NR1H2, RARS1, RING1, RPL37A, SNIP1, SPTA1, TIGAR, TMEM259, TP53RK, TYSND1

Column: Table1.XLSX-Table_S3-Unnamed_218
Genes (12): NARS1, NMD3, NR2C2, RASA1, RIOX2, RPLP1, SP100, SSH3, TIMM29, TNFRSF10A, TPD52L1, UBTF

Column: Table1.XLSX-Table_S3-Unnamed_219
Genes (12): NCBP1, NOL8, NSD3, RBFOX3, RNF25, RPS15, SPTA1, STAM2, TIMMDC1, TNFRSF10B, TSPAN14, URI1

Column: Table1.XLSX-Table_S3-Unnamed_220
Genes (12): NCK1, NOTCH2, NUDT1, RBM22, RNF5, RPS19, SS18, STAU1, TLCD1, TNFRSF1A, TYMP, VIL1

Column: Table1.XLSX-Table_S3-Unnamed_221
Genes (12): NDFIP2, NPLOC4, NUP42, RDH10, RP9, RPUSD3, STUB1, SUDS3, TMEM126A, TNIP1, UBA5, VPS72

Column: Table1.XLSX-Table_S3-Unnamed_222
Genes (12): NDUFA2, NR2C2, NUP50, RMI2, RPL32, RRM2, SYNGR2, TAF10, TNS2, UBE2V1, VMA12, VRK1

Column: Table1.XLSX-Table_S3-Unnamed_223
Genes (12): NEDD8, NSD2, NUP58, RNPC3, RPS10, RRP15, TAF8, TAPBPL, TMSB4X, TOLLIP, UBR2, WDR11

Column: Table1.XLSX-Table_S3-Unnamed_224
Genes (12): NELFA, NSMCE3, OBSL1, RO60, RPS4Y1, RTCA, TARS1, TENT4B, TNFRSF1A, TRIM5, UBXN8, WDR5

Column: Table1.XLSX-Table_S3-Unnamed_225
Genes (12): NFIA, NUP205, OPLAH, RPA2, RPUSD3, RTF2, TDRKH, TFB2M, TNIP1, TYSND1, UHRF2, YAP1

Column: Table1.XLSX-Table_S3-Unnamed_226
Genes (12): NFKBIB, NUP50, OTUB1, RPL13, RPUSD4, SARS1, TECR, TGFB2, TNS1, UBE2I, UNG, YKT6

Column: Table1.XLSX-Table_S3-Unnamed_227
Genes (12): NFU1, OTUB1, OTUB2, RPL17, RRP7A, SBNO1, TFB2M, TIGAR, TOMM34, UBXN7, UPP1, ZMYM4

Column: Table1.XLSX-Table_S3-Unnamed_228
Genes (11): NMD3, PACSIN3, PAK4, RTRAF, SCAF8, TGFB1I1, TIMM22, TOR1B, UBXN8, VRK3, ZW10

Column: Table1.XLSX-Table_S3-Unnamed_229
Genes (11): NMI, PARS2, PBX1, RPL35A, SAP130, SERBP1, THOC2, TLCD1, TP53BP2, UFM1, WDR5

Column: Table1.XLSX-Table_S3-Unnamed_230
Genes (10): NOTCH2, PBX1, PDIA3, RPL36, SCAF8, SETX, THUMPD1, TMED3, TPBG, UHRF2

Column: Table1.XLSX-Table_S3-Unnamed_231
Genes (10): NPLOC4, PCYOX1, PEX10, RPS4Y1, SEC11A, SF3B5, TIAL1, TNFRSF1A, TPM1, UNG

Column: Table1.XLSX-Table_S3-Unnamed_232
Genes (10): NR2C2, PDHX, PHF23, RPUSD3, SERPINB12, SIN3B, TIGAR, TNIP1, TPP1, URI1

Column: Table1.XLSX-Table_S3-Unnamed_233
Genes (10): NSD2, PDIA3, PHF8, RSRC1, SH3GLB1, SLC16A2, TMPO, TNS1, TSPAN4, VIL1

Column: Table1.XLSX-Table_S3-Unnamed_234
Genes (10): NSD3, PDK3, PIK3C3, RTRAF, SIRT2, SLC5A6, TMSB4X, TRAPPC9, TUBA4A, VPS72

Column: Table1.XLSX-Table_S3-Unnamed_235
Genes (10): NUCB1, PFKM, PIR, SAMD4B, SKP1, SLC7A7, TNFRSF1A, TRIP10, TUBB4B, VRK1

Column: Table1.XLSX-Table_S3-Unnamed_236
Genes (9): NUP50, PGAM1, PLD1, SARS1, SLC11A2, SLIRP, TNIP1, TWF2, VRK3

Column: Table1.XLSX-Table_S3-Unnamed_237
Genes (10): NUP58, PGRMC1, PLPP6, SBDS, SLC2A13, SMAD5, TNRC6A, TYMP, UBR2, VSIR

Column: Table1.XLSX-Table_S3-Unnamed_238
Genes (10): NUTF2, PHF23, PNPO, SCAF8, SLC44A1, SMC5, TNRC6B, UBR2, UGDH, WDR5

Column: Table1.XLSX-Table_S3-Unnamed_239
Genes (10): OAS3, PHF8, POLE3, SCCPDH, SLC9A1, SMPDL3B, TPP1, UGDH, URI1, YES1

Column: Table1.XLSX-Table_S3-Unnamed_240
Genes (10): OBSL1, PIGK, POLR2G, SCP2, SLU7, SP3, TRIR, USP47, UTP3, ZDHHC20

Column: Table1.XLSX-Table_S3-Unnamed_241
Genes (9): OCRL, PIGT, POLR3A, SERBP1, SMARCC1, SPP1, TSEN2, VAMP2, VAT1

Column: Table1.XLSX-Table_S3-Unnamed_242
Genes (9): OPLAH, PKN1, POM121C, SIN3B, SMG8, SRBD1, TTF1, VAT1, VAV2

Column: Table1.XLSX-Table_S3-Unnamed_243
Genes (9): OTUB1, PLPP6, PPEF1, SLC25A1, SMPD4, SREK1IP1, UBR2, VAV2, VMP1

Column: Table1.XLSX-Table_S3-Unnamed_244
Genes (9): PACSIN3, PNPO, PPM1G, SLC7A7, SMPDL3B, SRP9, UBXN8, VPS18, VPS39

Column: Table1.XLSX-Table_S3-Unnamed_245
Genes (8): PARP12, POGLUT1, PPM1H, SLC9A1, SNIP1, SRSF8, UFD1, VPS51

Column: Table1.XLSX-Table_S3-Unnamed_246
Genes (9): PARP16, POLDIP2, PPP2R5E, SLCO3A1, SP100, STK3, UGDH, VTA1, WDR5

Column: Table1.XLSX-Table_S3-Unnamed_247
Genes (9): PBRM1, POLE3, PRKAR1B, SLIRP, SPTA1, TAF4, UHRF2, WIPF2, YKT6

Column: Table1.XLSX-Table_S3-Unnamed_248
Genes (9): PDCD4, POLR3A, PRNP, SLU7, SPTBN2, TARS1, UPP1, YTHDF1, YWHAZ

Column: Table1.XLSX-Table_S3-Unnamed_249
Genes (9): PDCD5, POR, PRPF38A, SMARCD1, SS18, TGFB2, URI1, YWHAZ, ZMYM4

Column: Table1.XLSX-Table_S3-Unnamed_250
Genes (9): PDIA3, PPEF1, PRPF38B, SMC5, STBD1, TGFBR1, USP47, ZMYND11, ZNHIT6

Column: Table1.XLSX-Table_S3-Unnamed_251
Genes (8): PDK3, PPM1G, PSMA3, SOD1, STK38, TIGAR, VTA1, ZYX

Column: Table1.XLSX-Table_S3-Unnamed_252
Genes (7): PFN1, PPP1R14B, PSMD8, SOD2, SUDS3, TMPO, WDHD1

Column: Table1.XLSX-Table_S3-Unnamed_253
Genes (7): PGK2, PPP1R8, PSME1, SP100, SUMF2, TNFRSF1A, WDR4

Column: Table1.XLSX-Table_S3-Unnamed_254
Genes (7): PGM3, PPP2CB, PTCD1, SPTA1, TAF10, TNIP1, WWOX

Column: Table1.XLSX-Table_S3-Unnamed_255
Genes (7): PIGK, PRAG1, PTPMT1, SPTLC2, TAF8, TNRC6B, XIAP

Column: Table1.XLSX-Table_S3-Unnamed_256
Genes (7): PIK3C3, PRDX5, PTPRA, SRSF8, TDRKH, TRIM5, XPNPEP1

Column: Table1.XLSX-Table_S3-Unnamed_257
Genes (7): PKN1, PREP, PUM2, STUB1, TECR, TSEN54, YARS1

Column: Table1.XLSX-Table_S3-Unnamed_258
Genes (7): PLD1, PRNP, QARS1, SUGP1, TEX2, UBE2I, YBX1

Column: Table1.XLSX-Table_S3-Unnamed_259
Genes (7): PMM2, PRPF38A, QPCTL, TARS1, TFB2M, UBTF, YTHDF1

Column: Table1.XLSX-Table_S3-Unnamed_260
Genes (7): PNPO, PSMA3, RABGGTB, TAX1BP1, TFPI2, UBXN8, YWHAZ

Column: Table1.XLSX-Table_S3-Unnamed_261
Genes (7): POGK, PSMA7, RAP2B, TDP2, TGFB1I1, UFD1, ZCCHC3

Column: Table1.XLSX-Table_S3-Unnamed_262
Genes (7): POGLUT1, PSMC3, RARS1, TECR, THOC2, UGDH, ZFC3H1

Column: Table1.XLSX-Table_S3-Unnamed_263
Genes (7): POLA1, PSMD11, RASA1, TENT4B, THUMPD1, UHRF2, ZMYND11

Column: Table1.XLSX-Table_S3-Unnamed_264
Genes (7): POLR3A, PSMD14, RASAL2, TFB2M, TIAL1, UNG, ZNF217

Column: Table1.XLSX-Table_S3-Unnamed_265
Genes (6): POLR3B, PSMD2, RAVER2, TGFB2, TIGAR, URI1

Column: Table1.XLSX-Table_S3-Unnamed_266
Genes (6): PPM1G, PSME1, RBM6, THOP1, VEZF1, VMA12

Column: Table1.XLSX-Table_S3-Unnamed_267
Genes (6): PPP2CB, PSME2, RERE, TIGAR, TMSB4X, VIRMA

Column: Table1.XLSX-Table_S3-Unnamed_268
Genes (6): PPP2R5E, PSME3, RHOA, TMPO, TNFRSF1A, VPS72

Column: Table1.XLSX-Table_S3-Unnamed_269
Genes (6): PPP5C, PTBP2, RIDA, TNFRSF1A, TNIP1, WDR55

Column: Table1.XLSX-Table_S3-Unnamed_270
Genes (6): PPT1, PTCD1, RING1, TNIP1, TNRC6A, WDR75

Column: Table1.XLSX-Table_S3-Unnamed_271
Genes (6): PRAG1, PTPRM, RIOX2, TNRC6B, TNS2, WIZ

Column: Table1.XLSX-Table_S3-Unnamed_272
Genes (6): PRDX4, QARS1, RNF25, TOLLIP, TP53RK, WWOX

Column: Table1.XLSX-Table_S3-Unnamed_273
Genes (6): PRKAR1B, QPCTL, RNF5, TPP1, TRAPPC9, XPNPEP1

Column: Table1.XLSX-Table_S3-Unnamed_274
Genes (6): PRNP, RAB1B, RO60, TRIM3, TRUB1, YAP1

Column: Table1.XLSX-Table_S3-Unnamed_275
Genes (6): PRPF38A, RARS1, RP9, TRIR, TUT7, YARS1

Column: Table1.XLSX-Table_S3-Unnamed_276
Genes (6): PSAP, RASA1, RPL32, TSEN2, TYMP, YBX1

Column: Table1.XLSX-Table_S3-Unnamed_277
Genes (6): PSEN1, RASAL2, RPS10, TTF1, UBE2V1, YES1

Column: Table1.XLSX-Table_S3-Unnamed_278
Genes (6): PSMA3, RBFOX3, RPS4Y1, UBASH3B, UBR2, YWHAZ

Column: Table1.XLSX-Table_S3-Unnamed_279
Genes (6): PSMB3, RBM22, RPUSD3, UBR2, UBXN8, ZEB1

Column: Table1.XLSX-Table_S3-Unnamed_280
Genes (6): PSMC3, RMI2, RPUSD4, UBXN8, UFD1, ZMAT2

Column: Table1.XLSX-Table_S3-Unnamed_281
Genes (6): PSMD7, RNF121, RRP7A, UFM1, UGDH, ZMYM4

Column: Table1.XLSX-Table_S3-Unnamed_282
Genes (5): PSME1, RNPC3, RTRAF, UHRF2, ZNF217

Column: Table1.XLSX-Table_S3-Unnamed_283
Genes (5): PSME2, RO60, SAP130, UNG, UPP1

Column: Table1.XLSX-Table_S3-Unnamed_284
Genes (5): PSMF1, RPA2, SCAF8, UPP1, URI1

Column: Table1.XLSX-Table_S3-Unnamed_285
Genes (5): PSPH, RPL13, SEC11A, USP24, UTP3

Column: Table1.XLSX-Table_S3-Unnamed_286
Genes (5): PTBP2, RPL17, SERBP1, USP34, VEZF1

Column: Table1.XLSX-Table_S3-Unnamed_288
Genes (5): PTPMT1, RPL35A, SH3GLB1, VRK3, WDR5

Column: Table1.XLSX-Table_S3-Unnamed_289
Genes (5): PTPN1, RPL36, SIRT2, VTA1, WIZ

Column: Table1.XLSX-Table_S3-Unnamed_290
Genes (5): PTPRS, RPS4Y1, SKP1, WDHD1, WWOX

Column: Table1.XLSX-Table_S3-Unnamed_291
Genes (5): QARS1, RPUSD3, SLC11A2, WDR4, XPNPEP1

Column: Table1.XLSX-Table_S3-Unnamed_292
Genes (5): RAB23, RSRC1, SLC2A13, XIAP, YARS1

Column: Table1.XLSX-Table_S3-Unnamed_293
Genes (5): RAB6A, RTRAF, SLC44A1, YBX1, YTHDF1

Column: Table1.XLSX-Table_S3-Unnamed_294
Genes (5): RAD23A, SAMD4B, SLC9A1, YWHAZ, ZCCHC3

Column: Table1.XLSX-Table_S3-Unnamed_295
Genes (5): RAP1A, SARS1, SLU7, ZEB1, ZFC3H1

Column: Table1.XLSX-Table_S3-Unnamed_296
Genes (5): RAP2A, SBDS, SMARCC1, ZFC3H1, ZMYND11

Column: Table1.XLSX-Table_S3-Unnamed_297
Genes (5): RARS1, SCAF8, SMG8, ZMYM4, ZNF217
